Paper: PMC3442604
Gene lists read by software from the paper's tables and supplementary files (Rummagene). Names were converted to human gene symbols, whatever the organism studied; row order is not kept.

Column: v1.xml-Table_I-Gene
Genes (5): INSR, KRAS, LTK, MERTK, PIK3CA
